Paper: PMC7296348
Gene lists read by software from the paper's tables and supplementary files (Rummagene). Names were converted to human gene symbols, whatever the organism studied; row order is not kept.

Column: mmc2.xlsx-Codeset1-Gene_target; mmc4.xlsx-Codeset1_-_EarlyStage-Gene_Name; mmc4.xlsx-Codeset1_-_LateStage-Gene_Name; mmc5.xlsx-Codeset1_-_Signalling-Unnamed_0
Caption: components, for a total of 200 (Codeset 1) and 156 (Codeset 2) gene probes (**Table S1**)  Table S1. Nanostring Codeset Probe Sequences, Related to Figure 1
Genes (198): ACTA2, ALDOC, APC, ASCL1, AXIN1, B3GAT1, BBC3, BCL11B, BUB1, CALB1, CALB2, CCK, CCND1, CCND2, CCND3, CDH2, CDK2, CDK4, CDKN1A, CDX2, CHAT, CLTC, CNN1, CSPG4, CUX1, CUX2, CXCL5, DCX, DDC, DHH, DLG4, DLX1, DLX4, DLX5, DNMT3B, DPPA5, E2F1, EGFR, EMX1, EMX2, EN1, EN2, EOMES, ETV1, FABP7, FEZF2, FGF19, FGF8, FOXA1, FOXA2, FOXG1, FOXP2, GAD1, GAD2, GAPDH, GAS1, GATA4, GATA6, GBX2, GFAP, GLI1, GLI2, GLI3, GPC3, GRIN2A, GRIN2B, GSC, GUSB, HES1, HES5, HESX1, HEY1, HEY2, HHIP, HOPX, HOXA1, HOXA2, HOXB1, HOXB2, HPRT1, HTR2C, IDO1, IGFBP7, IHH, ISL1, KLF4, LCK, LHX2, LHX6, LHX8, LHX9, LIN28A, LMX1A, LMX1B, LRP2, MAP2, MAPT, MESP1, MKI67, MSGN1, MYBL2, MYC, MYF6, MYH11, MYO3B, MYOD1, MYOG, NANOG, NCOR2, NES, NEUROD1, NEUROD2, NEUROG1, NEUROG2, NEUROG3, NFE2L2, NFIA, NFIX, NGFR, NKX2-1, NKX2-2, NKX6-1, NKX6-2, NOG, NOTCH1, NOTCH2, NOTCH3, NOTCH4, NPY, NR4A2, NUMB, OLIG1, OLIG2, OTP, OTX1, OTX2, PAX3, PAX6, PDGFRA, PGK1, PLK1, PMAIP1, POU3F2, POU4F1, POU4F2, POU5F1, PPIA, PPP1R1B, PTCH1, PTCH2, PTGDS, PVALB, RAX, RBPJ, RCOR1, RELN, REST, RORB, RPLP1, RPS15A, RPS9, S100B, SATB2, SHH, SIM1, SIX3, SIX6, SLC17A7, SLC1A2, SLC2A1, SLC6A3, SMO, SNAI1, SOX1, SOX10, SOX11, SOX17, SOX2, SOX4, SOX5, SP8, SST, SUFU, SYP, TBP, TBR1, TBX6, TBXT, TFAP2A, TH, TNC, TP53, TPH2, TRIM22, TUBB3, UXT, VIM, VSX2

Column: mmc2.xlsx-Codeset2-Gene_target; mmc4.xlsx-Codeset2_-_EarlyStage-Gene_Name; mmc5.xlsx-Codeset2_-_Signalling-Unnamed_0
Caption: components, for a total of 200 (Codeset 1) and 156 (Codeset 2) gene probes (**Table S1**)  Table S1. Nanostring Codeset Probe Sequences, Related to Figure 1
Genes (156): ACTA2, ALDOC, ANXA2, ARX, ASCL1, AXIN2, B3GAT1, BCL11B, BMP7, CALB1, CALB2, CCK, CCND1, CCND2, CCND3, CDH2, CHAT, CLTC, CNN1, CSPG4, CUX1, CUX2, CXCL5, DCX, DDC, DLG4, DLX1, DLX4, DLX5, DNMT3B, E2F1, EGFR, EMX1, EMX2, EN1, EN2, EOMES, ETV1, FABP7, FEZF2, FOXA1, FOXA2, FOXG1, FOXP2, GAD1, GAD2, GAPDH, GAS1, GATA6, GBX2, GFAP, GLI1, GLI2, GLI3, GSC, GUSB, HOPX, HOXA1, HOXA2, HOXB1, HOXB2, HPRT1, HTR2C, IGFBP7, IRX3, IRX5, ISL1, KLF4, LHX2, LHX6, LHX8, LHX9, LIN28A, LMX1A, LMX1B, LRP2, MAP2, MAPT, MESP1, MKI67, MYBL2, MYC, MYH11, NANOG, NES, NEUROD1, NEUROD2, NEUROG1, NEUROG2, NFIX, NGFR, NKX2-1, NKX2-2, NKX6-1, NKX6-2, NOG, NPY, NR4A2, NR5A1, OLIG1, OLIG2, OTP, OTX1, OTX2, PAX3, PAX6, PAX7, PDGFRA, PGK1, PLK1, POU3F2, POU4F1, POU4F2, POU5F1, PPIA, PPP1R1B, PTCH1, PVALB, RELN, RORB, RPLP1, RPS15A, RPS9, S100B, SATB2, SHH, SIX3, SIX6, SLC17A7, SLC6A3, SMO, SNAI2, SOX1, SOX10, SOX11, SOX17, SOX2, SOX4, SOX5, SP8, SST, SULF1, SYP, TBP, TBR1, TBXT, TFAP2B, TH, TNC, TNFRSF19, TPH2, TUBB3, UXT, VIM, VSX2, WLS

Column: mmc2.xlsx-Codeset3-Gene_target
Caption: components, for a total of 200 (Codeset 1) and 156 (Codeset 2) gene probes (**Table S1**)  Table S1. Nanostring Codeset Probe Sequences, Related to Figure 1
Genes (33): ACTB, AFP, ALAS1, ANPEP, APOE, APP, CD44, CLTC, GAPDH, GUSB, HPRT1, KLF4, LDHA, LIN28A, MYC, NANOG, NR2F2, PGK1, POLR2A, POU5F1, PPIA, PRKX, RPL13A, RPL27, RPLP1, RPS15A, RPS9, SOD1, SOX17, SOX2, TBP, UXT, ZFP42

Column: mmc4.xlsx-Merged_Dataset_-_EarlyStage-Gene_Name; mmc4.xlsx-Merged_Dataset_-_LateStage-Gene_Name
Caption: profiled 162 directed differentiations at two time windows in the differentiation process (Figure 1A, **Table S3**)  Table S3. Normalized Gene Expression Matrices for Assessment of Variation, Related to Figures 1, 2, 3, 4, 5, and 6
Genes (142): ACTA2, ALDOC, ASCL1, B3GAT1, BCL11B, CALB1, CALB2, CCK, CCND1, CCND2, CCND3, CDH2, CHAT, CLTC, CNN1, CSPG4, CUX1, CUX2, CXCL5, DCX, DDC, DLG4, DLX1, DLX4, DLX5, DNMT3B, E2F1, EGFR, EMX1, EMX2, EN1, EN2, EOMES, ETV1, FABP7, FEZF2, FOXA1, FOXA2, FOXG1, FOXP2, GAD1, GAD2, GAPDH, GAS1, GATA6, GBX2, GFAP, GLI1, GLI2, GLI3, GSC, GUSB, HOPX, HOXA1, HOXA2, HOXB1, HOXB2, HPRT1, HTR2C, IGFBP7, ISL1, KLF4, LHX2, LHX6, LHX8, LHX9, LIN28A, LMX1A, LMX1B, LRP2, MAP2, MAPT, MESP1, MKI67, MYBL2, MYC, MYH11, NANOG, NES, NEUROD1, NEUROD2, NEUROG1, NEUROG2, NFIX, NGFR, NKX2-1, NKX2-2, NKX6-1, NKX6-2, NOG, NPY, NR4A2, OLIG1, OLIG2, OTP, OTX1, OTX2, PAX3, PAX6, PDGFRA, PGK1, PLK1, POU3F2, POU4F1, POU4F2, POU5F1, PPIA, PPP1R1B, PTCH1, PVALB, RELN, RORB, RPLP1, RPS15A, RPS9, SATB2, SHH, SIX3, SIX6, SLC17A7, SLC6A3, SMO, SOX1, SOX10, SOX11, SOX17, SOX2, SOX4, SOX5, SP8, SST, SYP, TBP, TBR1, TBXT, TH, TNC, TPH2, TUBB3, UXT, VIM, VSX2
